Paper: PMC12258171
Source: Rummagene, which extracts columns of genes from supplementary tables. Genes are given as human symbols even where the study used another organism, and not in the table's order.

Column: KONI_A_2529632_SM0695.pdf-0-Unnamed_0
Genes (10): HDAC10 HDAC11 HDAC2 HDAC3 HDAC4 HDAC5 HDAC6 HDAC8 HDAC9 SLC10A4
